Paper: PMC8817567
Source: Rummagene, which extracts columns of genes from supplementary tables. Genes are given as human symbols even where the study used another organism, and not in the table's order.

Column: 13287_2022_2729_MOESM1_ESM.docx-1-Genes
Caption: information of the ALF patients included in this study is summarized in Additional file **1**  Additional file 1. Supplementary Tables
Genes (35): CCR9, ACKR3, CX3CR1, CXCR4, CXCL13, CCL2, CCL17, CCR7, CXCL1, CCR8, NT5E, CCR4, CXCR6, GAPDH, CCR1, CCR3, CCL21, CXCL16, CXCR2, CCL22, CCL27, ITGB1, CXCR1, CXCL10, CXCL12, CCR10, ALCAM, CCR6, CD44, CXCR5, CCR2, CCL19, CCR5, THY1, CXCR3

Column: 13287_2022_2729_MOESM1_ESM.docx-2-Genes
Caption: information of the ALF patients included in this study is summarized in Additional file **1**  Additional file 1. Supplementary Tables
Genes (13): CCL17, CXCL1, CCL2, CCL19, CCL27, CCL21, CXCL16, CCL22, GAPDH, CXCL10, CXCL12, IL6, CXCL13
